Paper: PMC6172705
Source: Rummagene, which extracts columns of genes from supplementary tables. Genes are given as human symbols even where the study used another organism, and not in the table's order.

Column: Table_1.xlsx-Sheet1-Unnamed_6
Caption: Supplementary Table **S1**  Click here for additional data file
Genes (831): SLC9C2, KIF18A, URB2, OR4C46, RRP1B, NME8, SETD1A, USP7, SULF2, ZNF532, ACTA2, FBXL19, TEX15, FAM13C, RPH3A, INPP5E, DCHS2, AXL, LIAT1, IQSEC3, MYO15A, SLC68A1, MRPL27, CEACAM18, GLI2, TMEM201, AMZ1, KCNU1, BLTP1, INTS10, PRKAG3, FN1, NUP210, TLR5, ZNF410, SOAT1, CELSR3, PRUNE2, DNASE2B, IRS1, CEP290, CMPK2, KCNQ5, PLEKHH1, SLC25A12, EARS2, NUP42, ZC3H10, BNIP5, OIP5, BIRC6, TGM6, KIF26B, EXD3, SLIT2, UNC13C, SPATA22, KLHL17, DAB2IP, ZDHHC5, CABIN1, CLTCL1, LZTR1, TBXA2R, DEPDC4, ZC3H6, CES4A, CTTNBP2, INCENP, ZNF77, DNAH6, UGT1A3, DDX10, PLXND1, SCRN1, ANK1, CHMP4C, MTOR, GXYLT2, SYVN1, PLCL2, PSAPL1, ADAMTS3, RUSC1, MYOZ2, UBE2C, SHANK1, EXTL1, ASAP2, H2AZ2, SRCIN1, EPC1, DNAH12, USF2, SLC17A1, EVC2, KRT15, DAGLB, NUP214, FAM3D, MAMDC4, TREM2, PPP1R14D, CLEC3A, ZZZ3, HSPA8, MAGT1, WNK4, PPP1R13L, ADCY7, LONP1, ABCG4, SPTBN5, ALDH1L1, TRH, MYBPHL, SAXO6, HECTD1, ZNF133, MAP3K1, ASAP1, SDHAF3, EEF2K, CDKAL1, VPS39, SOS2, TSPEAR, VIRMA, KCNH5, PTPRG, FAM168B, AKT1, ACTL7B, TANC1, CDH5, VIT, ANKRD11, ESR2, UBR5, UACA, GTPBP3, ANAPC5, EDEM2, DCST1, ACCSL, JARID2, KCTD6, PDE4DIP, ACKR1, NOS2, UBQLN1, NUMA1, PSG2, GLS, NVL, LGALS3BP, ITM2B, NRXN2, FHIP2B, CRYBG3, MYOF, CD163, YARS1, TANC2, KIAA1755, CDCA7L, LPAR3, GNB5, EXOC2, RB1CC1, PRSS38, LAMA4, SLC25A23, SLC19A2, KIF20B, GLIPR1L2, TAAR8, SLC25A1, PDCD11, CSF3R, RFX3, SERPINB8, ALDH16A1, ERBB2, PBX1, CNDP2, BRSK1, YTHDC1, GDPD5, IFT81, CLNS1A, TAF9, UBE2O, ADAMTS10, NIPBL, JPH3, TAS2R3, ARID2, VN1R4, TBX5, TPR, RAD54L2, FLAD1, TMCO5A, SLC4A8, DENND6B, PSMB11, RECK, LPCAT1, AK9, TMEM219, ETFBKMT, MASP2, HUWE1, WIZ, ZFR, ARHGEF10, ZNF530, ATG12, ZNF518B, DNMT1, VCAN, NSD1, KXD1, EPB41L1, NAPRT, ALCAM, TSPOAP1, VPS13C, EVI5L, PTPRF, TBC1D14, RYR3, PHF19, COL15A1, SLC13A4, TRPM1, CACNA1S, EGFL7, KDM5C, IGSF22, TLK2, PSMD2, TNRC18, PML, CD14, ACSM2B, TDRD1, POM121C, SHROOM1, MUC6, PHLDB1, ZNF14, EIF4G1, RGL2, DPM1, CACNA1I, CELSR2, MAPK8, PHC2, ZNF426, TTN, SLC26A8, PIK3R3, COG7, ATP5PO, PTPN3, HMGCR, FADS2, CHMP2A, DNAJA4, RUNDC3B, HLA-C, MYH10, DPEP2, HAUS6, PITPNM1, CEP164, ASXL1, LSM3, PLPBP, THBS1, SULT1B1, LRIT1, TBC1D10B, CYTH1, ADAMTS17, FIBIN, POGZ, DNAJC6, PCDHGA11, NFE2L3, CAPN15, EFTUD2, UFL1, TAF7L, RASSF5, CA10, CLSPN, INPP4A, TECTA, SLC38A2, CLIC5, SPDYC, ARFGEF3, TAF13, HPS1, SNTA1, NYAP2, LHX6, GNPTG, ZNF778, KCNH6, SYNE1, DGKZ, THRA, TLK1, ESCO2, XPO7, SMDT1, SPOUT1, PLPP1, ATXN2L, HSP90AA1, TTK, UPF2, ITGA3, DLL4, GNB2, NFASC, ANKS1A, ITPR1, BRPF1, NEB, ADGRE3, GPRIN3, N4BP2L2, TONSL, CLCN1, ALDH5A1, STT3B, ZP4, LIMD1, TSNAX, CAPZA1, PHF7, SQLE, DSCAM, LARP7, PEX1, INSRR, PCDH10, TRAK1, GRIN2A, CARD6, CFAP65, EML6, GPR153, STAP2, CKAP2, CIT, LDLRAD4, ZNF229, ZBTB45, PIK3C2B, PCNX3, BAIAP3, SEC31A, PUF60, ZNF721, ABHD12, KCNJ12, FASTKD5, LRIT2, ABCA13, LRP4, PRRC2C, TSPYL2, ZMYND11, NCKIPSD, IFNAR2, DNAH9, FBN2, TNRC6C, ARHGEF11, JCAD, RGS12, ALDH4A1, ARAP1, HAPLN2, MAGEC1, FILIP1, HPS3, SHKBP1, SAMTOR, SNX31, ACSL4, KLHDC1, APOL5, FBXO7, STAC2, AP3D1, MYO18A, KRTAP10-3, ARHGAP33, PAPSS2, LUZP1, PYCARD, SERPINI1, SMAD7, GEMIN5, BSND, HIVEP1, FARSA, NID1, MAFB, DBN1, MYADML2, ESPN, SPAG9, CAPN5, DNASE1L2, SND1, PDE3B, PI15, EP300, NUP188, PCDHA13, RP1, CUL4A, SZT2, MKI67, OPA3, NBEA, LCT, CDCA7, PARM1, TP53I13, TTPA, INTS6, PRKCB, SAFB2, DTX1, PLA2G12B, RASGRP1, AFG2A, TLR3, ABL1, CHRNG, ALMS1, EIF4ENIF1, SLC13A1, TEP1, SART3, KIF6, PLEKHA6, DGCR2, CD9, CAPN9, ZDHHC23, SGSM2, TOR1AIP1, HIVEP3, ZNF445, TRRAP, EMC1, EPB41, UNC13A, CERK, VPS35L, EPYC, MAST1, FHIP2A, NIPAL3, ZNF407, SSH2, FBXO39, HIF1A, NOS3, SMTNL1, ACO1, AOX1, EPPK1, ZEB1, DVL1, NRXN1, TPSAB1, EPHB3, SMAP2, ST3GAL6, ALAS1, AASDH, ADCY9, TTC28, PDZD2, NAP1L2, RPP40, GCLC, WRN, IER2, RPUSD3, NHERF1, SMARCC2, FRY, FCGR3B, GIMAP8, IKBIP, STARD13, GREM1, CIC, CSMD2, CBFA2T2, COL3A1, COL16A1, RIMS1, MAML2, USF3, USP38, KIAA0319L, ANKRD50, HTR7, DUOXA1, TRPV3, SMYD4, MYO18B, ARHGEF38, DLG1, KLK13, SLC9A3, FN3KRP, ACOT6, SON, THRAP3, CLPX, MYH11, FUBP1, CUL1, ADAMTS6, MBTPS1, XKR9, ACTN1, HTR2A, RELN, ARRDC1, SEC24B, GXYLT1, C1orf185, VDAC1, EFCAB12, PAG1, ALDH1L2, GBA1, YAE1, OR11A1, PLXNA1, IL36B, NALCN, TRHR, ERF, MUC5B, MPG, PDS5A, ARSL, MAST4, H1-4, SPIB, DPYD, NR0B2, CNNM3, HTT, KIF1A, NR2E3, NLRP1, FKBPL, SORBS2, FCGBP, IGSF10, DNAH3, VPS13A, IFT140, TLR7, CAMK4, KMT2C, CD163L1, FAT4, PAPPA2, NCOR2, LIPK, AHNAK2, SPEG, BCAR3, AKAP9, PSAP, CXorf65, TCP11L2, XPR1, DDX39A, CD96, ARHGEF15, SLC7A6, FBXO31, RARG, TSKS, TASOR2, ZBTB40, ACSL5, GTF3C2, CHSY1, AHDC1, TNKS, ITPRID2, ANGPTL2, NUP54, SACK1H, ZNF607, ADAMTS1, FAM186B, HACL2, GLI3, BCAT1, MRC2, TGM2, NOTCH1, ZNF326, TFAP2D, SH3PXD2B, NUP37, DDHD2, FAM20A, HEATR5B, CANX, INTS1, KIF13B, PAQR9, CHSY3, XKR6, ANKRD22, TAF1C, PMFBP1, DORIP1, WDR64, RUNX3, SLC6A17, STK38L, CTNNA2, MIOS, NEK4, CLEC16A, ARID1B, CDIP1, TDRD5, DNAH1, DHX8, ESAM, H4C9, TRIM33, CTRC, PLEKHG7, NCAN, RYR2, CBX8, DIP2C, KRT20, PSPC1, ITGA6, LINGO2, RHBDF1, SEMA3E, METTL14, PWWP3B, PCDHAC2, CCT8L2, IGFL2, GPHB5, NXF3, AP2A2, SLC7A5, YLPM1, CTSL, POMT1, RPGRIP1, RPL5, BCORL1, SLC5A7, SHOX2, HAUS8, FPR2, GNAS, SH3TC2, ADGRE1, PHF23, COX4I1, TEKT5, LAMA2, CELSR1, BLNK, SLIT3, TMEM94, H3C8, TENM1, ZNF551, TSGA13, UTRN, PTPRJ, SYNM, RANBP6, WARS1, LAPTM5, BTNL2, YWHAZ, LENG1, DICER1, CUL3, TFG, ARSI, URB1, ITM2C, MUC17, FBXL18, STK10, SAP30BP, XIRP2, FSD1L, MOV10, MEF2B, PRRC2A, SPATA2L, CHEK2, MTG2, CCDC39, TTC4, CCDC30, SLC26A7, TDRKH, ASH1L, TMEM87B, MACF1, TUB, SHQ1, PIP4K2C, GDAP2, KIF3A, CENATAC, PTK2B, INO80, SLC9D1, DUOXA2, DCTN3, P2RY2, PAX5, TINF2, SSBP3, KRT25, ADAMTS18, SACK1C, RARS1, TLR1, CR1L, LLGL2, TBC1D4, HTATSF1, AGAP2, ZNF536, KIF14, CBX5, DDB2, DCLK3, PIM1, MYH9, FOXRED1, RBBP5, ADGRF4, GFOD1, EPHA2, PTPRM, DMD, PCNT, SPTLC2, PATE3, KLF12, DZIP3, ASTL, COL6A2, GRID2, TNFAIP1, BAIAP2, ALOX15, KRT82, POLL, INPP5A, KDSR, KLHL20, PEX16, FNDC9, CSPG4, COL27A1, CUZD1, TOP3B, PRELID3B, CBR4, GIT1, MED29, MIF, ANO9, XPOT, RIF1, SP2, NYNRIN, FABP4, NLRC5, ADGRL2, PTAFR, DUSP15, TM9SF3, ATP2B2, PAQR8, GLB1, GCNT2, MGME1, ITSN1, VPS11, CCDC136, OBSCN, OLFM2, GNAO1, SYT9, SMCHD1, STAG1, CCDC47, AKTIP, TSHZ2

Column: Table_1.xlsx-Sheet1-Unnamed_10
Caption: Supplementary Table **S1**  Click here for additional data file
Genes (817): TAAR8, SOAT1, KRT25, HIF1A, TBC1D10B, SLC25A12, GEMIN5, CCDC47, SHOX2, NYAP2, CUL1, AOX1, XIRP2, EPHB3, ZP4, JARID2, TCP11L2, RP1, PRSS38, TECTA, ACCSL, FBXO39, CD163L1, TBX5, CLSPN, PAG1, ALDH16A1, VIT, NAP1L2, TM9SF3, NR2E3, ZNF536, ATP2B2, PLPBP, GXYLT2, TAF9, TINF2, JPH3, USP7, GREM1, PHF7, CXorf65, PTPRF, UPF2, DNASE2B, TTC28, RIMS1, VDAC1, KIF20B, CDH5, POLL, FAM186B, INCENP, SMTNL1, BNIP5, SP2, HPS3, FADS2, KRT20, RGS12, SEC24B, WIZ, NRXN1, TBC1D14, MOV10, EPPK1, PTPRM, DDX10, NEB, CLTCL1, DNAJC6, PTPRG, BCORL1, OR11A1, YARS1, NR0B2, WDR64, VPS11, ARSL, FRY, EVI5L, MYOZ2, LRIT2, PLEKHG7, BCAR3, ZNF426, KIF3A, IRS1, IER2, MAML2, UBQLN1, TLK1, GIT1, CHEK2, TONSL, GXYLT1, ADGRL2, ANKS1A, VIRMA, TTPA, ANKRD66, WARS1, YWHAZ, KRT82, KCTD6, BLTP1, DNAJA4, EFTUD2, ACOT6, NVL, ALCAM, TLK2, PYCARD, TMCO5A, ZFR, CDIP1, DAB2IP, SLC26A8, GIMAP8, CD96, BRSK1, KLF12, MYH9, DPM1, RPUSD3, ASH1L, CBX8, KCNU1, FIBIN, HTR2A, CLEC16A, PRRC2A, TRRAP, ASXL1, CEP164, ANKRD22, URB1, CSMD2, MYOF, NLRC5, NOS3, ACKR1, VN1R4, ZNF721, FBXL18, SLC38A2, ZNF229, TPSAB1, HAUS8, CAPN5, INTS10, SLC68A1, RRP1B, DCLK3, MAP3K1, HSPA8, SULT1B1, PSMB11, MUC17, BTNL2, PHF23, PDCD11, PEX1, ARHGEF10, HTR7, RASGRP1, PDS5A, PIK3C2B, HTATSF1, MIOS, PEX16, DCST1, SLC9C2, ZNF410, RANBP6, DBN1, GNB2, ACTL7B, HIVEP3, DNASE1L2, HMGCR, PAQR8, ADCY9, ZC3H6, LAPTM5, DZIP3, ADAMTS6, SPEG, KIF6, SAMTOR, MASP2, ERF, CEACAM18, ATG12, TSPOAP1, LIPK, HEATR5B, HIVEP1, SMDT1, LENG1, CTNNA2, DSCAM, RPL5, SACK1C, ESR2, LPCAT1, CHMP4C, PSPC1, ALDH5A1, SLC13A1, NCKIPSD, AP3D1, EVC2, NID1, GRIN2A, RELN, ANK1, ACSM2B, FAM3D, AHNAK2, ACTN1, DUOXA1, BLNK, RPP40, TANC1, RYR3, HPS1, MAST4, TDRKH, DTX1, MAGT1, EXOC2, SSH2, CCDC30, ITGA3, MKI67, TNRC18, CCT8L2, CENATAC, TSPYL2, ADGRE1, TENM1, USP38, SACK1H, TNFAIP1, MTG2, MAST1, NSD1, ZBTB45, FUBP1, RYR2, SPAG9, MIF, FAM13C, KCNQ5, TRPV3, LIMD1, PARM1, TANC2, PRKAG3, ZDHHC23, TTN, PCDHAC2, MUC5B, ANKRD11, SH3TC2, PSAPL1, URB2, ADGRE3, SRCIN1, ALDH1L2, COG7, SPTBN5, TOR1AIP1, CTRC, PUF60, TEP1, SLIT2, ADAMTS17, PML, SON, SAXO6, FKBPL, RUNX3, CBR4, ITPR1, FPR2, TAF1C, ALMS1, COL27A1, STAG1, MAMDC4, PLCL2, LUZP1, PWWP3B, HLA-C, SLC13A4, GNPTG, SLC9D1, TSPEAR, FCGBP, SNTA1, CNDP2, CMPK2, CA10, PBX1, ABCA13, IQSEC3, ARSI, TBXA2R, EP300, PDE4DIP, CIT, TDRD1, XPOT, GTF3C2, ADCY7, IFNAR2, RFX3, KLK13, SLC19A2, CANX, BAIAP2, PLXNA1, PCDHGA11, PPP1R14D, GBA1, FARSA, ADGRF4, OLFM2, TBC1D4, FBXO31, LCT, STAC2, UTRN, EMC1, EIF4G1, COL15A1, SPATA22, KCNH5, EXTL1, CDCA7L, PTPN3, H3C8, GPR153, ALOX15, ZNF407, C1orf185, HECTD1, ERBB2, CAPN9, TLR7, UBE2O, CUZD1, ADAMTS18, RARS1, CKAP2, METTL14, POM121C, PLA2G12B, RUNDC3B, NPRL2, ANKRD50, ANAPC5, MYH10, SYVN1, EML6, TMEM201, PTK2B, FILIP1, CELSR1, GFOD1, CSPG4, ANO9, SMAD7, CHSY3, H4C9, RAD54L2, EPB41L1, DNAH9, PHF19, IFT81, CELSR3, GPHB5, PHC2, DCHS2, SAFB2, BSND, SORBS2, POMT1, LDLRAD4, UACA, MPG, CTSL, DNAH12, UNC13C, CAMK4, NOS2, TEX15, KDSR, TFAP2D, GDPD5, RPGRIP1, CD14, PLPP1, OR4C46, BIRC6, SLC25A1, KCNH6, SEC31A, MRC2, TSGA13, NFASC, KIF26B, AHDC1, FSD1L, CIC, TRIM33, CR1L, NAPRT, WDR11, ALDH4A1, TMEM219, ACKR2, FOXRED1, COL6A2, YTHDC1, STAP2, EFCAB12, DORIP1, ITM2C, INTS1, PITPNM1, SETD1A, TPR, KLHDC1, ATXN2L, TNRC6C, ZNF445, KIF14, PTPRJ, WNK4, CDCA7, GCNT2, KIAA1755, PLEKHH1, SLC5A7, ADAMTS3, TREM2, SNX31, SPOUT1, ZEB1, THBS1, SHROOM1, GDAP2, DHX8, SLC6A17, SOS2, CELSR2, KIAA0319L, ABL1, ARAP1, AKTIP, PMFBP1, STK38L, ZDHHC5, PCDHA13, ADAMTS10, HAUS6, TLR5, LHX6, ALDH1L1, OBSCN, MAPK8, NUP188, PDE3B, MBTPS1, VPS13A, PAX5, DGCR2, STARD13, RASSF5, TAF13, DDX39A, PRELID3B, ATP5PO, CD9, CES4A, NBEA, CLIC5, AKT1, KRT15, EDEM2, SLC17A1, SLC25A23, NUMA1, PTAFR, ADAMTS1, UFL1, LGALS3BP, TAS2R3, TRH, SMYD4, CNNM3, SYNE1, DUOXA2, CYTH1, DCTN3, SPDYC, VPS39, TOP3B, ZMYND11, ZC3H10, FASTKD5, WRN, MACF1, DNAH1, ZNF77, ARHGEF11, SGSM2, NIPAL3, MRPL27, GNAO1, ITSN1, SHANK1, RPH3A, XKR6, BRPF1, RHBDF1, DVL1, PLXND1, LRIT1, AGAP2, MUC6, ITM2B, FAT4, LAMA2, ABCG4, KXD1, AKAP9, ZNF518B, STT3B, DUSP15, ASTL, RIF1, MYO18B, PIK3R3, DDB2, APOL5, THRAP3, CDKAL1, LPAR3, NCAN, COL16A1, INPP5E, NHERF1, TGM6, CHSY1, SPATA2L, SLC4A8, PAPPA2, SDHAF3, PIP4K2C, EPYC, PSAP, FBN2, PAQR9, DNAH6, EGFL7, PRKCB, FBXO7, LARP7, IFT140, ZNF326, FHIP2A, MED29, CSF3R, KLHL20, TDRD5, BCAT1, BACC1, BAIAP3, SPTLC2, SCRN1, HACL2, PHLDB1, DNAH3, CUL4A, SEMA3E, NLRP1, ARHGEF38, SMAP2, SHKBP1, INPP5A, NALCN, TMEM94, CACNA1S, LZTR1, LSM3, PPP1R13L, FAM168B, GLI3, NUP37, EEF2K, NYNRIN, ARRDC1, AXL, NUP42, ZZZ3, FCGR3B, LRP4, GLS, CAPN15, SYNM, GNAS, TRHR, PAPSS2, CABIN1, EPC1, MYO15A, ZNF14, GTPBP3, FAM20A, MYO18A, MYADML2, SERPINB8, PCNT, GRID2, AP2A2, NME8, TNKS, PRUNE2, CBFA2T2, DLL4, RECK, CHMP2A, CAPZA1, RGL2, PCDH10, MTOR, SULF2, NEK4, TSHZ2, PI15, OPA3, ZNF607, GLB1, MYH11, DMD, CTTNBP2, TEKT5, GCLC, SERPINI1, SLC26A7, POGZ, KIF18A, SLC7A5, GLIPR1L2, EXD3, CD163, ESCO2, CARD6, STK10, ARID1B, PATE3, RUSC1, INTS6, AMZ1, NUP210, CHRNG, ACSL5, JCAD, LLGL2, FBXL19, CFAP65, INSRR, TTK, COX4I1, SLIT3, LINGO2, ZNF532, SPIB, AK9, IGSF22, SQLE, FABP4, DEPDC4, NIPBL, PSG2, SAP30BP, NFE2L3, EPB41, XPO7, TMEM87B, ITPRID2, DICER1, DENND6B, HUWE1, SLC9A3, LIAT1, CCDC136, MYBPHL, HTT, HAPLN2, GLI2, TLR3, AASDH, TP53I13, KLHL17, TSKS, UNC13A, NOTCH1, PLEKHA6, COL3A1, RARG, PIM1, CEP290, ANGPTL2, ZNF778, MAGEC1, SMARCC2, ACO1, MGME1, CLPX, RBBP5, ESPN, INPP4A, CLCN1, H2AZ2, LAMA4, USF2, ARHGAP33, SH3PXD2B, CPLANE1, HSP90AA1, KRTAP10-3, SSBP3, LONP1, NCOR2, YAE1, N4BP2L2, ASAP1, ZNF551, PCNX3, ACTA2, DLG1, KIF1A, TGM2, ZBTB40, P2RY2, PDZD2, NUP54, ABHD12, IL36B, ZNF530, FN1, MAFB, FN3KRP, TLR1, CUL3, ASAP2, TUB, IGSF10, SART3, ZNF133, TASOR2, KIF13B, TRPM1, UBE2C, KMT2C, CLEC3A, ARID2, ALAS1, SND1, UBR5, IKBIP, VPS13C, TTC4, VPS35L, ARFGEF3, GPRIN3, EIF4ENIF1, DPYD, USF3, DPEP2, CERK, NXF3, NRXN2, GNB5, INO80, SYT9, CBX5, ACSL4, IGFL2, YLPM1, DNMT1, SLC7A6, CACNA1I, SHQ1, CLNS1A, EPHA2, TFG, EARS2, FHIP2B, ETFBKMT, PRRC2C, ARHGEF15, DIP2C, DAGLB, TRAK1, DGKZ, TSNAX, XKR9, VCAN, PSMD2, UGT1A3, OIP5
